Paper: PMC10648226
Source: Rummagene, which extracts columns of genes from supplementary tables. Genes are given as human symbols even where the study used another organism, and not in the table's order.

Column: cancers-15-05277.nxml--Enzyme
Caption: Editing events affecting splicing decisions were listed in **Table 2**  List of editing events affecting the splicing processHNRNPLLCCDC15PTPN6SARSPODXL
Genes (4): APOBEC3B ADARB1 ADAR APOBEC3A
